Paper: PMC6838368
Gene lists read by software from the paper's tables and supplementary files (Rummagene). Names were converted to human gene symbols, whatever the organism studied; row order is not kept.

Column: mmc1.docx-2-Gene
Caption: Supplementary material
Genes (90): ACTA2 ACTB ALDH1A1 ALG8 APPBP2 AURKA BAG1 BCL2 BIRC5 BRCA1 BRCA2 BRF2 CCL18 CCNB1 CCND1 CD163 CD24 CD68 CDH1 CDH2 CLDN3 CLDN4 CLDN7 COL3A1 CTNNB1 CTSV CUX1 CXCL12 CXCL14 EGFR EMSY EPAS1 EPCAM ERBB2 ERLIN2 ESR1 EZH2 GAPDH GATA3 GRB7 GSTM1 GUSB HES1 HEY1 ID1 IL6 INTS4 KLF2 KLF4 KRT14 KRT5 KRT7 KRT72 KRT8 LRP6 MET MKI67 MMP11 MYBL2 NANOG NOTCH1 PAK1 PDGFRA PDGFRB PGR POU5F1 PPM1D PTH2R RAD51 RAD54L RPLP0 RPS6KB1 RSF1 SCUBE2 SFRP1 SNAI1 SOX2 SOX9 TFRC TGFB3 TNF TNFSF11 TWIST1 VAV1 VCAN VEGFA VIM XBP1 ZEB1 ZNF703
